Paper: PMC11766382
Source: Rummagene, which extracts columns of genes from supplementary tables. Genes are given as human symbols even where the study used another organism, and not in the table's order.

Column: ijms-26-00663.nxml-Table_2-Primer_Name
Genes (7): MUC2, CHGA, LYZ, LGR5, OLFM4, CLDN18, KRT20
